Paper: PMC11557108
Gene lists read by software from the paper's tables and supplementary files (Rummagene). Names were converted to human gene symbols, whatever the organism studied; row order is not kept.

Column: medi-103-e40454.nxml-Table_1-Gene
Genes (21): CLEC16A, ERBB3, HORMAD2, IL2RA, CTLA4, GLIS3, MADCAM1, ZFP36L1, SH2B3, INS, HLA-DOA, PHTF1, UBASH3A, BACH2, MICA, PDGFD, CTSH, PRR11, APOBR, CD226, SIRPG
